Paper: PMC4627080
Gene lists read by software from the paper's tables and supplementary files (Rummagene). Names were converted to human gene symbols, whatever the organism studied; row order is not kept.

Column: gkv908.nxml--Gene_symbol
Caption: had chromosomal aberrations and an association with gene expression were in several loci, including **2**  Top listed genes that had copy number variation in ACCMUCL1DLGAP4TIMM8ADSTGPR116FTH1EIF3MALDH3A2SLC47A1CEBPDZEB2RAB2A
Genes (12): ADGRF5 ALDH3A2 CEBPD DLGAP4 DST EIF3M FTH1 MUCL1 RAB2A SLC47A1 TIMM8A ZEB2
